Paper: PMC10947993
Gene lists read by software from the paper's tables and supplementary files (Rummagene). Names were converted to human gene symbols, whatever the organism studied; row order is not kept.

Column: v1.xml-Table_1-Ensembl_ID; v1.xml-Table_1-Gene_Symbol
Genes (60): ACAN, APOD, ARHGAP26, BACE2, CCL11, CHI3L1, CIMAP3, CLEC3B, COL21A1, EFHC2, ESAM, FAM110B, FAM110C, FLG, FOXO3, FRMD6, GABRA4, GAS1, GTSF1, HTR2B, IGFBP5, IL1RAPL1, IL32, JAK1, JAM2, LEP, LITAF, LYL1, MCAM, MEF2A, NRF1, NRXN3, PCDHB10, PCDHB16, PCDHB2, PCDHB3, PI15, PIWIL2, PNLDC1, PPARGC1A, PRKCA, PRRC1, RNF130, SCGB3A2, SLC14A1, SLC1A7, SLC38A1, SLC46A3, SLPI, SRPK2, SSBP3, TANC2, TBX20, TCEANC, TNFSF18, VEGFD, WNT5A, ZNF585B, ZNF677, ZNF793
